Paper: PMC10285749
Source: Rummagene, which extracts columns of genes from supplementary tables. Genes are given as human symbols even where the study used another organism, and not in the table's order.

Column: JSP2-6-e1252-s001.doc-0-Primers
Caption: GADPH genes were synthesized by Sangon Biotech (Shanghai, China) and are listed in Table **S1**  Data S1. Supporting Information  Click here for additional data file
Genes (5): IL17A IL6 CCL20 GAPDH CCR6
